Paper: PMC5593188
Source: Rummagene, which extracts columns of genes from supplementary tables. Genes are given as human symbols even where the study used another organism, and not in the table's order.

Column: pone.0183969.s009.docx-0-A
Caption: in cAMP signaling, neuronal nitric oxide synthase (nNOS) signaling in neurons, and FcɛRI signaling (**S6 Table**)  Top canonical pathways at PS gene signature identified through IPA.(A) Neuropathic pain signaling in dorsal horn neurons (Ratio: 7/100 (0.07) and P-value: 2.07E-05) and synaptic long term potentiation (Ratio: 7/119 (0.059) and P-value: 6.34E-05), (B) CREB signaling in neurons (Ratio: 8/171 (0.047) and P-value: 9.63E-05), (C) Dopamine-DARPP32 feedback in cAMP signaling (Ratio: 7/161 (0.043) and P-value: 4.12E-04), and (D) nNOS signaling in neurons (Ratio: 4/47 (0.085), P-value: 6.30E-04). nNOS: Neuronal nitric oxide synthase, TR: Transcription regulator, C: Cytoplasm, E: Enzyme, PM: Plasma membrane, K: Kinase, GPCR: G-protein coupled receptor, and IC: Ion channel.(DOCX)  Click here for additional data file
Genes (6): CAMK2A, GRIN2B, GRIN2D, PLCG1, PLCG2, PRKD1

Column: pone.0183969.s009.docx-1-B
Genes (8): CAMK2A, GRID1, GRIN2B, GRIN2D, GRM5, PLCG1, PLCG2, PRKD1

Column: pone.0183969.s009.docx-2-C
Genes (7): CACNA1A, CACNA1S, GRIN2B, GRIN2D, PLCG1, PLCG2, PRKD1

Column: pone.0183969.s008.docx-1-B
Caption: (ESCs), RhoA signaling, adipogenesis pathway, telomerase signaling, and DNA methylation and transcriptional repression signaling (**S5 Table**)  Top canonical networks at PR gene signature identified through IPA.(A) Transcriptional regulatory network in embryonic stem cells (Ratio: 4/40 and P-value: 5.42E-04), (B) RhoA signaling (Ratio: 6/122 (0.049) and P-value: 1.08E-03), (C) Adipogenesis pathway (Ratio: 4/134 (0.037) and P-value: 8.97E-03), (D) Telomerase signaling (Ratio: 4/99 (0.04) and P-value: 1.45E-02), and (E) DNA methylation and transcriptional repression signaling (Ratio: 2/20 (0.1) and P-value: 1.51E-02). N: Nucleus, TR: Transcription regulator, C: Cytoplasm, E: Enzyme, PM: Plasma membrane, GPCR: G-protein coupled receptor, P: Phosphatase, and PP: Peptidase.(DOCX)  Click here for additional data file
Genes (6): ABL2, ARHGAP9, CDC42EP1, CIT, NGEF, TTN

Column: pone.0183969.s008.docx-2-C
Genes (5): FZD6, HDAC1, HDAC2, LPIN1, SENP2

Column: pone.0183969.s007.docx-0-A_1
Caption: containing PR- and PS-specific proteins, along with proteins which were common between two groups (**S4 Table**)  List of proteins predicted from PR- and PS-specific peptides.The cut-off maximum score for selecting proteins in the Refseq database of BLASTP was considered equal or more than 18.5. Proteins with score more than 18.5 were nominated to investigate in more detail. (A) List of predicted PR proteins, (B) list of predicted PS proteins, and (C) list of proteins which were common between two groups.(DOCX)  Click here for additional data file
Genes (185): ABL2, ACCSL, ACOD1, AFG3L2, AIG1, ANKRD26, ANKRD6, AP5Z1, ARFGAP2, ARFGEF1, ARFGEF2, ARHGAP27, ARHGAP9, ART4, AXIN2, B4GALNT3, BCL11A, BCL11B, BMP3, BMPER, C1orf35, CACNA2D3, CAMKK1, CCDC183, CCDC85A, CCNT2, CD163, CD86, CD96, CDC42EP1, CELF6, CEP72, CHD5, CHD8, CIT, CITED2, CKAP5, CLIC6, CNTNAP4, COA6, CPD, CREB5, CTSK, DCAF13, DDIAS, DHX58, DYNC2H1, EHMT2, ELMO1, ELMO3, ERC2, ERG, ESRP1, EVI2B, F9, FAM120C, FLI1, FMN2, FOXB2, FOXF2, FRYL, FZD6, GLRA1, GMPS, GNRHR, GRAP2, GREB1, GSDMC, HAND1, HDAC1, HDAC2, HECW1, HELZ, HJV, HRCT1, HSF5, HSFX1, HSPBAP1, HSPG2, IL6ST, ILDR1, IQCF6, ISLR, KAZN, KCNG4, KCNN2, KIDINS220, KLHL32, KRT82, LPIN1, LRCH4, LTF, MAFB, MAP7D2, MED13L, MEIS1, MRPL49, MTFR2, MTMR6, MUC3A, MXRA8, MYCBP2, NCOA7, NECAB2, NEK1, NEO1, NGEF, NHSL2, NKD1, NKD2, NKX2-3, NLK, NLRP6, NRXN1, NRXN3, NUAK2, NUFIP2, ONECUT1, OTX1, P2RY4, P4HA2, PCLO, PDE4D, PIK3C2G, PILRA, POLA1, POM121L2, PPEF1, PPT2, PRR29, PRRT1, PURG, PWP2, RAD54L2, RAPGEF3, RARG, RBM15, RNF111, RNF213, RNF43, RNFT2, RPL34, RPRD2, RPS4Y2, SBF2, SEC14L5, SENP2, SERINC1, SHISA7, SHPRH, SI, SIPA1L1, SKOR2, SLC28A3, SLC38A10, SLC39A10, SLCO6A1, SNRNP48, SNX18, SPATA31E1, SPRTN, SRSF12, TBK1, TEC, TECPR2, TEP1, TERF2, TEX47, TMEM244, TMEM38A, TNRC6C, TOP2A, TRIM77, TRPM6, TRPM8, TTC19, TTN, UBP1, UNC93B1, USH1G, UTY, WDR44, ZNF281, ZNF630, ZP2

Column: pone.0183969.s007.docx-0-Unnamed_2
Genes (175): ABL2, ACCSL, ACOD1, AFG3L2, AIG1, ANKRD26, ANKRD6, AP5Z1, ARFGAP2, ARFGEF2, ARHGAP27, ARHGAP9, ART4, AXIN2, B4GALNT3, BCL11A, BCL11B, BMP3, BMPER, C1orf35, CACNA2D3, CAMKK1, CCDC183, CCDC85A, CCNT2, CD163, CD86, CD96, CDC42EP1, CELF6, CEP72, CHD8, CIT, CITED2, CKAP5, CLIC6, CNTNAP4, CPD, CREB5, CTSK, DCAF13, DDIAS, DHX58, DYNC2H1, EHMT2, ELMO1, ELMO3, ERC2, ERG, ESRP1, EVI2B, FAM120C, FLI1, FMN2, FOXB2, FOXF2, FRYL, FZD6, GLRA1, GMPS, GNRHR, GREB1, GSDMC, HAND1, HDAC1, HDAC2, HECW1, HELZ, HJV, HRCT1, HSF5, HSFX1, HSPBAP1, HSPG2, IL6ST, ILDR1, IQCF6, ISLR, KAZN, KCNG4, KCNN2, KIDINS220, KLHL32, KRT82, LPIN1, LRCH4, LTF, MAFB, MAP7D2, MED13L, MEIS1, MRPL49, MTFR2, MTMR6, MUC3A, MXRA8, MYCBP2, NCOA7, NECAB2, NEK1, NEO1, NGEF, NHSL2, NKD1, NKD2, NKX2-3, NLK, NLRP6, NRXN1, NRXN3, NUAK2, NUFIP2, ONECUT1, OTX1, P2RY4, P4HA2, PCLO, PDE4D, PIK3C2G, PILRA, POLA1, POM121L2, PPEF1, PRR29, PRRT1, PURG, PWP2, RAD54L2, RAPGEF3, RARG, RBM15, RNF111, RNF213, RNF43, RNFT2, RPL34, RPRD2, RPS4Y2, SBF2, SEC14L5, SENP2, SERINC1, SHISA7, SI, SIPA1L1, SKOR2, SLC28A3, SLC38A10, SLC39A10, SLCO6A1, SNRNP48, SNX18, SPRTN, SRSF12, TBK1, TEC, TECPR2, TEP1, TERF2, TEX47, TMEM244, TMEM38A, TOP2A, TRIM77, TRPM6, TRPM8, TTC19, TTN, UBP1, USH1G, UTY, WDR44, ZNF281, ZNF630, ZP2

Column: pone.0183969.s007.docx-1-Unnamed_4
Genes (166): ABLIM1, ADAM32, AFG3L2, ANKRD6, ANTXRL, AP3D1, ARFGEF1, ARFGEF2, ARHGAP27, ARHGAP9, ARHGEF10, ARID2, ASTN2, ATG16L2, B4GALT6, BBOF1, BCKDHB, BEGAIN, BPNT1, BRAT1, CACNA1A, CACNA1S, CACNA2D3, CAMK2A, CARD6, CCDC170, CCDC47, CCM2L, CD163, CELA2A, CHD5, CHST12, CLC, COA6, COL6A5, CPEB2, CPED1, CUEDC2, CYP39A1, DAO, DDX42, DNAAF2, DNAH9, DNMT3L, DOCK7, DOCK8, DPP7, DRC4, DSCAML1, DUSP5, F9, FCER1A, FCMR, FKBP4, FRS3, GFAP, GGCX, GGT5, GNRHR, GRAP2, GRIN2B, GRIN2D, GRM5, HAS2, HAUS5, HDHD3, HPS5, HR, HSF5, HSPBAP1, HYCC1, IFNGR2, INHA, IQCF6, IRGC, KRT81, KRT83, KRT85, KRT86, LILRB1, LILRB4, LIMA1, LOXL4, MED13L, MMP11, MRPS11, MSH6, MTBP, MTCH1, MTCL1, MTFR2, MTMR6, MYCBP2, MYO1C, NOTCH2, NUAK2, OR56B1, P4HA2, PGBD5, PIGX, PLCG1, PLCG2, POTEC, POU3F3, PPA1, PPIG, PPL, PPT2, PRDM14, PRG2, PRKD1, PRTG, PTGER4, PTPN13, PYGO1, PYGO2, RAB11FIP2, RARG, RSPH9, SALL2, SEMA4C, SERINC1, SHPRH, SLC25A44, SLC28A3, SLC35E3, SMG1, SMG9, SP100, SPATA31E1, SPINK14, SPOCD1, SPRTN, SPTAN1, ST6GAL2, STAMBP, STAMBPL1, STARD3, STARD3NL, STON2, SYNE1, TEC, TECPR2, TM9SF3, TMEM244, TMT1A, TNFSF14, TNRC6C, TRANK1, TRIM16, TRIM25, TRIP11, TTC24, UNC93B1, UPF1, VARS2, ZBTB16, ZBTB38, ZEB1, ZHX2, ZNF302, ZNF419, ZNF451, ZNF786, ZNF837, ZNF891

Column: pone.0183969.s007.docx-2-Unnamed_3
Genes (35): AFG3L2, ANKRD6, ARFGEF1, ARFGEF2, ARHGAP27, ARHGAP9, CACNA2D3, CD163, CHD5, COA6, F9, GNRHR, GRAP2, HSF5, HSPBAP1, IQCF6, MED13L, MTFR2, MTMR6, MYCBP2, NUAK2, P4HA2, PIK3C2G, PPT2, RARG, SERINC1, SHPRH, SLC28A3, SPATA31E1, SPRTN, TEC, TECPR2, TMEM244, TNRC6C, UNC93B1
